Gene lists read by software from the paper's tables and supplementary files (Rummagene). Names were converted to human gene symbols, whatever the organism studied; row order is not kept.

Genes (5): IL17A, IL4, IL6, IL7, VEGFA
Column: mmc1.docx-8-Cytokine

Paper: PMC11364046
